Paper: PMC3083864
Gene lists read by software from the paper's tables and supplementary files (Rummagene). Names were converted to human gene symbols, whatever the organism studied; row order is not kept.

Column: v1.xml-Table_2-Gene
Genes (18): ACTR10, TPGS2, SACK1H, SPATA3, PTK2B, PTBP3, LIG1, MAMDC4, COG4, NCF4, FBXO34, FLOT2, SCAF11, UBR5, GK5, TTI2, FCAR, RIOK1

Column: v1.xml-Table_3-Gene
Genes (7): S100A12, DENND1A, CYC1, ATXN3, ARAF, IRAK4, CHI3L1

Column: v1.xml-Table_4-Gene
Genes (25): LTBP1, MCM4, CTNNB1, ATG2B, BRD1, VPS13D, DDX24, LEPROT, FIG4, TRAPPC12, EDEM1, SLC44A2, TPGS2, COQ2, ATG16L1, UTRN, PI4KA, GPATCH2L, BSDC1, KDM4A, ENTPD6, CIRBP, TNKS, MAPK14, TFR2

Column: v1.xml-Table_5-Gene
Genes (14): PTPRC, LIG1, IL3, SMAD2, GIGYF1, IDH3A, GRK2, VCL, PARP10, CYC1, PLK4, FLOT2, SRCAP, RPRD2

Column: v1.xml-Table_6-Gene
Genes (153): EPHB4, ZYX, FCER1G, KMT2C, SLC30A6, TBC1D5, INPP5D, CREBBP, INTS15, DIP2A, MAPK14, RAP1GDS1, ZFYVE26, HOOK3, LYRM1, EP400, ABCA1, CHD4, EIF4EBP3, DSC2, TRAPPC12, TMEM87A, DVL3, DLL1, NNT, ADAR, ZFX, DPP9, NPL, EIF4G3, KIAA0319L, GGA2, DFFB, CLASP1, NUP214, MACF1, UBE3C, LMTK2, ITGA2B, TOP3A, YEATS2, SP100, HIPK2, UBR2, PXK, HMGCR, NIPAL3, MGAM, ACSL3, PRKAR2A, SMG7, CSNK1G2, ZDHHC17, C1orf198, XYLT1, SKIC3, HERC1, GRK2, ERBIN, PLXNC1, GATD1, CPD, NCAPD3, MMP27, PRKDC, CDK13, JAK1, NFAT5, BAZ2B, LRP1, FCHSD1, SRRM2, CRAT, HTT, VOPP1, WDFY3, EML4, COL13A1, UTRN, ST3GAL6, RPRD2, ZZEF1, RIGI, KDM4A, ESF1, NFKB2, PLEC, SPEN, PTPN1, USP34, HERC2, AGO4, SYNE1, HSPH1, PDS5A, AFF1, HERC3, MAP3K5, MDN1, SYNE2, NPEPL1, EIF4G2, NRDC, CTTN, UBR4, GPBP1, STXBP2, CR1, VPS41, SMG5, ZNF638, INTS3, SPG11, IVNS1ABP, PIGT, VPS39, CCNT1, VPS13D, PPP6R3, GOLGA2, ARHGAP25, TRERF1, ARHGAP26, CMTR1, NUP133, ITSN2, TRIM33, ACAP2, BIRC6, PIKFYVE, TSC2, ANKRD28, ESYT2, TPR, KDM5C, COL19A1, VPS13B, ARHGAP27, LRBA, PTK2, DYNC1H1, KMT2A, SUPT20H, DDX3X, MYCBP2, PPT1, DOCK5, ASXL2, PTPRJ, NOTCH2, ISCU, RBM26, ATXN7
